Paper: PMC7379341
Source: Rummagene, which extracts columns of genes from supplementary tables. Genes are given as human symbols even where the study used another organism, and not in the table's order.

Column: fgene-11-00705.nxml--Gene; fgene-11-00705.nxml--Unnamed_0
Caption: UBC from both of them. The drugs targeted each interaction partners were illuminated in **Table 7**  Information for available drugs targeted ITGA3/B4 and interaction partnersTGM2ITGB3CALREPHA2CD44ITGB1HGFMETITGB2PTK2UBCSMAD2EGFRERBB2VCPITGALPRKCDYES1PRKCAFYNGRB2
Genes (26): ITGA1, ITGA10, ITGA11, ITGA2, ITGA2B, ITGA3, ITGA4, ITGA5, ITGA6, ITGA7, ITGA8, ITGA9, ITGAD, ITGAE, ITGAL, ITGAM, ITGAV, ITGAX, ITGB1, ITGB2, ITGB3, ITGB4, ITGB5, ITGB6, ITGB7, ITGB8

Column: fgene-11-00705.nxml--Gene_markers
Genes (57): BCL6, CCL2, CCR7, CCR8, CD163, CD19, CD1C, CD2, CD3D, CD3E, CD68, CD79A, CD86, CD8A, CD8B, CEACAM8, CSF1R, CTLA4, FOXP3, GATA3, GZMB, HAVCR2, HLA-DPA1, HLA-DPB1, HLA-DQB1, HLA-DRA, IFNG, IL10, IL13, IL17A, IL21, IRF5, ITGAM, ITGAX, KIR2DL1, KIR2DL3, KIR2DL4, KIR2DS4, KIR3DL1, KIR3DL2, KIR3DL3, LAG3, MS4A4A, NOS2, NRP1, PDCD1, PTGS2, STAT1, STAT3, STAT4, STAT5A, STAT5B, STAT6, TBX21, TGFB1, TNF, VSIG4

Column: fgene-11-00705.nxml--Interaction_partner
Genes (21): CALR, CD44, EGFR, EPHA2, ERBB2, FYN, GRB2, HGF, ITGAL, ITGB1, ITGB2, ITGB3, MET, PRKCA, PRKCD, PTK2, SMAD2, TGM2, UBC, VCP, YES1
